Source: Rummagene, which extracts columns of genes from supplementary tables. Genes are given as human symbols even where the study used another organism, and not in the table's order.

Genes (15): FPR2, CA2, PPFIA1, CLCN4, IL7, TUBB2B, RRN3, IL1RN, DNM1, CA11, IL17RC, GPR3, YEATS2, IL17RA, NAMPT
Column: pone.0029648.s001.pdf-0-Unnamed_1; pone.0029648.s001.pdf-1-Unnamed_0; pone.0029648.pdf-3-Gene
Caption: levels of IL7 in MS and RA samples compared to CFS and HS samples (**Supporting Information S1**)  This document includes details of the additional validation using the data from Gurevich et al. as well as a comparison of PBMC gene expression levels in MS, two other diseases and healthy controls.(PDF  Click here for additional data file

Paper: PMC3246503
